Paper: PMC12396419 (part 8 of 10)
Gene lists read by software from the paper's tables and supplementary files (Rummagene). Names were converted to human gene symbols, whatever the organism studied; row order is not kept.

Column: mmc3.xlsx-ApoAIV2-5-Gene_names
Genes (377): A2M, ACAN, ACTN1, ACTN4, ACTR2, ACTR3, ADAMDEC1, ADAMTS1, ADAMTS16, ADAMTS4, AGT, AHNAK, AHSG, ALB, ALDOA, ALDOC, AMBP, ANXA1, ANXA3, ANXA4, ANXA5, ANXA6, ANXA7, APCS, APOA1, APOA2, APOA4, APOB, APOC1, APOC3, APOC4, APOE, APOH, APOL1, ARHGDIA, ARHGDIB, ARPC2, ARPC3, ARPC4, ATL3, ATP5F1A, ATP5F1B, AZU1, BANF1, BASP1, BCAM, BGN, BLVRB, BPI, C17orf58, C1QB, C1QC, C3, C4BPA, C5, C6, C7, C8A, C8G, C9, CA1, CA2, CALD1, CALML5, CALR, CAMP, CANX, CAP1, CAPZB, CAT, CAV1, CAVIN1, CAVIN3, CCDC3, CCL18, CD300LD, CD44, CD9, CDH1, CDH13, CFD, CFHR1, CLTC, CLU, CNN1, CNN2, CNN3, CNOT9, COL12A1, COL14A1, COL18A1, COL1A1, COL1A2, COL3A1, COL4A1, COL4A2, COL6A1, COL6A2, COL6A3, CORO1A, CP, CPB2, CRIP2, CRP, CRYAB, CSRP1, CSRP2, CTSD, CTSG, CYB5R3, DBNL, DCD, DCN, DES, DHX30, DRC7, DST, EEF2, EFEMP1, EHD2, EIF4A1, EIF5, ELANE, ELN, EMILIN1, ENO1, EVI5L, F12, F13A1, F9, FBLN1, FBLN2, FBLN5, FBN1, FERMT3, FGA, FGB, FGG, FILIP1, FKBP1A, FLNA, FN1, FRZB, FTH1, FTL, GANAB, GAPDH, GDI2, GGT6, GLIPR2, GLUD1, GNAI2, GNB1, GPI, GREM1, GSN, GSTP1, H4C1, HBA1, HBB, HBD, HECTD4, HNRNPA2B1, HNRNPD, HNRNPK, HNRNPM, HNRNPU, HP, HPX, HRG, HRNR, HSP90AA1, HSP90AB1, HSP90B1, HSPA5, HSPA8, HSPB1, HSPG2, HTRA1, HYDIN, ILK, IQGAP1, ITGB1, ITGB2, ITGB6, ITIH1, ITIH2, ITIH3, ITIH4, KATNAL2, KCTD12, KIF25, KNG1, KRT1, KRT10, KRT16, KRT2, KRT5, KRT9, LAMA5, LAMB2, LAMC1, LASP1, LBP, LCN2, LCP1, LDB3, LDHA, LDHB, LGALS1, LMNA, LPA, LPP, LRG1, LTAP1, LTBP1, LTF, LUM, LYZ, MAP4K3, MCAM, MDK, METRNL, MFAP4, MFGE8, MGP, MGST3, MKRN2OS, MMP12, MMP8, MMP9, MNDA, MPO, MSN, MVP, MYH10, MYH11, MYH9, MYL6, MYL9, MYLK, MYO1C, NAMPT, NAT9, NID1, NONO, NPY5R, OGN, OLFM4, OLFML3, OPTN, ORM1, P4HB, PALLD, PARP14, PARVA, PCSK9, PDIA3, PDIA6, PDLIM3, PDLIM7, PEBP1, PFN1, PGD, PGK1, PGM5, PKM, PLA2G2A, PLAT, PLCD4, PLEC, PLG, PNP, PPIA, PPIB, PRDX1, PRDX2, PRDX6, PRELP, PRTN3, PSMB3, PSMC5, PSME2, PSME3IP1, PTBP1, RAB7A, RAN, RAP1GDS1, RBP4, RETN, RHOG, RNASE2, RNASE3, RNF213, RPL10A, RPL24, RPL31, RPL6, RPS14, RPS18, RPS20, RPS28, RPS8, RPS9, S100A11, S100A4, S100A6, S100A8, S100A9, S100P, SCML1, SDAD1, SDCBP, SEMA3G, SERPINA1, SERPINA3, SERPINB1, SERPINC1, SERPIND1, SERPINE1, SERPINE2, SERPINF1, SERPINF2, SERPING1, SERPINH1, SFPQ, SFRP1, SFRP2, SH3BGRL3, SLC4A1, SLIT3, SMOC1, SMOC2, SOD1, SORBS2, SPEN, SPON1, SRPX, STOM, SULF1, TACC2, TAGLN, TAGLN2, TBC1D2, TEX12, TF, TGM2, THBS1, TIMP1, TIMP3, TINAGL1, TKT, TLN1, TMED2, TMSB4X, TNC, TNIP3, TPI1, TPM3, TPM4, TTR, TXN, VASP, VCL, VCP, VIM, VTN, WDFY2, WDR1, YBX1, YWHAB, YWHAE, YWHAZ, ZCCHC18, ZNF329, ZNF354B, ZNF563

Column: mmc3.xlsx-ApoAIV2-6-Gene_names
Genes (580): A2M, ABI3BP, ABLIM1, ACAA2, ACADM, ACADS, ACADSB, ACADVL, ACAT1, ACO1, ACO2, ACOT9, ACSL1, ACTA1, ACTN1, ACTN2, ACTN4, ADH5, ADIPOQ, ADPRHL1, AFG3L2, AGL, AHNAK, AIFM1, AK1, AK3, AK4, ALB, ALDH2, ALDH4A1, ALDH5A1, ALDH6A1, ALDH7A1, ALDH9A1, ALDOA, ALDOC, AMBP, ANKRD1, ANXA1, ANXA11, ANXA5, ANXA6, ANXA7, APCS, APOA1, APOA4, APOC1, APOE, APOH, APOO, APOOL, ARF4, ARL6IP5, ASAH1, ASPN, ATP1A1, ATP1A2, ATP1B1, ATP2A2, ATP5F1A, ATP5F1B, ATP5F1C, ATP5F1D, ATP5ME, ATP5MF, ATP5MG, ATP5MK, ATP5PB, ATP5PD, ATP5PF, ATP5PO, BAG3, BANF1, BCAT2, BCKDHA, BCKDK, BDH1, BGN, BLVRB, C1QBP, C3, C9, CA1, CALR, CALU, CAMK2D, CANX, CASQ2, CAST, CAV2, CAVIN1, CAVIN2, CAVIN4, CCT3, CCT7, CCT8, CD36, CDH13, CDH2, CFL1, CFL2, CHCHD3, CHCHD6, CILP, CISD1, CKB, CKM, CKMT2, CLIC4, CLTB, CLU, CMBL, COL15A1, COL18A1, COL1A1, COL1A2, COL3A1, COL4A2, COL5A1, COL6A1, COL6A2, COL6A3, COL8A1, COQ8A, COQ9, COX17, COX4I1, COX5A, COX5B, COX6A2, COX6B1, COX6C, COX7A1, COX7A2, COX8A, COXFA4, CPT1B, CRAT, CRIP2, CRYAB, CRYM, CRYZ, CS, CSRP1, CSRP3, CSTB, CTNNA1, CTNNA3, CTNNB1, CTSD, CUTA, CYB5R1, CYB5R3, CYC1, CYCS, DAG1, DBT, DCN, DCXR, DDOST, DECR1, DES, DGLUCY, DLAT, DLD, DLST, DMD, DPYSL2, DSP, DTNA, DUSP3, DYNC1H1, DYSF, ECH1, ECHS1, ECI1, ECI2, EEF1A2, EEF1D, EEF2, EHBP1, EHD2, EHD4, ELAVL1, ELN, EMILIN1, ENO1, ENO3, ERP29, ESD, ETFA, ETFB, ETFDH, EZR, FABP3, FABP5, FAHD1, FAM162A, FBLN1, FBLN2, FBN1, FGA, FGB, FGG, FH, FHL1, FHL2, FIS1, FKBP1A, FLNA, FLNC, FN1, FRZB, FTH1, FTL, FXYD1, GANAB, GAPDH, GBE1, GCDH, GDI2, GLRX, GOT1, GOT2, GPC1, GPD1L, GPI, GPX3, GRHPR, GSN, GSR, GSTK1, GSTO1, GSTP1, GUCY2D, GYG1, GYS1, H1-0, H4C1, HADH, HADHA, HADHB, HAGH, HBA1, HBB, HBD, HDHD5, HHATL, HIGD1A, HINT2, HK1, HNRNPA2B1, HNRNPD, HNRNPK, HNRNPM, HPSE2, HRC, HRNR, HSD17B10, HSDL2, HSP90AA1, HSP90AB1, HSP90B1, HSPA5, HSPA8, HSPA9, HSPB1, HSPB6, HSPB7, HSPD1, HSPG2, HTRA1, IDH2, IDH3A, IDH3B, IDH3G, IKBIP, ILK, IMMT, ISOC1, ITGA7, ITGB1, IVD, JUP, KGD4, KRT1, KRT10, KRT2, KRT5, KRT9, LAMA2, LAMA4, LAMA5, LAMB1, LAMB2, LAMC1, LBP, LDB3, LDHA, LDHB, LDHD, LGALS1, LGALS3BP, LMNA, LMO7, LRP1, LRPPRC, LTBP2, LUM, MACROD1, MAOA, MAOB, MAP4, MB, MCCC2, MDH1, MDH2, MDK, MFAP2, MFAP5, MGST3, MIF, MLIP, MLYCD, MPC2, MRPS27, MSN, MT-ATP6, MT-CO1, MT-CO2, MT-CO3, MT-CYB, MT-ND1, MT-ND4, MT-ND5, MTCH2, MXRA7, MYBPC3, MYH11, MYH13, MYH3, MYH4, MYH6, MYH7, MYH9, MYL2, MYL3, MYL4, MYL5, MYL6, MYL7, MYO1C, MYOM1, MYOM2, MYOM3, MYOZ2, NACA, NCAM1, NDUFA10, NDUFA11, NDUFA12, NDUFA13, NDUFA2, NDUFA3, NDUFA5, NDUFA6, NDUFA7, NDUFA8, NDUFA9, NDUFAB1, NDUFB10, NDUFB11, NDUFB3, NDUFB4, NDUFB6, NDUFB7, NDUFB8, NDUFB9, NDUFS1, NDUFS2, NDUFS3, NDUFS4, NDUFS5, NDUFS6, NDUFS7, NDUFS8, NDUFV1, NDUFV2, NDUFV3, NEBL, NES, NID1, NID2, NIPSNAP2, NNT, NRAP, OBSCN, OCIAD1, OGDH, OGN, OPA1, OR6N2, OXCT1, P4HB, PACSIN3, PARK7, PCMT1, PCYOX1, PDHA1, PDHB, PDHX, PDIA3, PDIA6, PDLIM1, PDLIM3, PDLIM5, PEBP1, PFKM, PFKP, PFN1, PGK1, PGM1, PGM5, PHB1, PHB2, PIK3C2B, PKM, PKP2, PLEC, PLG, PLN, POSTN, PPIA, PPP1R12B, PPP2R1A, PRDX1, PRDX2, PRDX3, PRDX5, PRDX6, PRELP, PRKAR1A, PSAP, PSMA1, PSMA6, PSMB1, PSMB5, PTGES2, PYGB, PYGM, QDPR, RAB7A, RAN, RMDN1, RNH1, RPL23, RPL7, RPLP0, RPLP2, RPN2, RPS13, RPS16, RPS18, RPS19, RPS20, RPS25, RPSA, RRAS, RTN3, RTN4, S100A1, S100A13, S100A8, SAMM50, SCLT1, SDHA, SDHB, SDHD, SELENBP1, SERPINA1, SERPINB6, SFRP1, SGCA, SGCB, SGCD, SGCG, SIAE, SLC25A11, SLC25A12, SLC25A13, SLC25A20, SLC25A3, SLC25A4, SLC25A5, SLC25A6, SLC4A1, SLC8A1, SLMAP, SMOC1, SMOC2, SMPX, SMYD1, SOD1, SOD2, SORBS1, SORBS2, SPTAN1, SPTB, SPTBN1, SRL, SSBP1, SUCLA2, SUCLG1, SUCLG2, SVIL, SYNM, SYNPO, SYNPO2L, TAGLN, TAGLN2, TCAP, TF, TGFBI, TGM2, THBS4, TIMM13, TIMP3, TINAGL1, TJP1, TLN1, TMED10, TMEM109, TMEM256, TMEM65, TMOD1, TMSB4X, TNNC1, TNNI3, TNNT2, TNS1, TNXB, TOP1, TPI1, TPM1, TPM2, TPM3, TPM4, TPP1, TST, TTN, TUBA4A, TUBA8, TUFM, TXN, UGP2, UNC45B, UQCR10, UQCRB, UQCRC1, UQCRC2, UQCRH, UQCRQ, VAT1, VCAN, VCL, VCP, VDAC1, VDAC2, VDAC3, VIM, VTN, VWA1, WARS1, WDR1, XIRP1, YWHAB, YWHAE, YWHAG, YWHAQ, YWHAZ

Column: mmc3.xlsx-ApoAI2-1-Gene_names
Genes (587): ABAT, ABCC1, ABLIM1, ACAA2, ACADM, ACADS, ACADVL, ACAT1, ACO2, ACOT13, ACOT9, ACP1, ACSL1, ACTA1, ACTN1, ACTN2, ACTN4, ADAMTSL3, ADH5, ADPRHL1, AEBP1, AFG3L2, AHNAK, AIFM1, AK1, AK2, AK3, AK4, AKR1B1, ALAD, ALB, ALDH2, ALDH4A1, ALDH5A1, ALDH6A1, ALDOA, ALDOC, AMBP, ANG, ANXA1, ANXA11, ANXA5, ANXA6, APCS, APOA1, APOA4, APOC1, APOC3, APOE, APOH, APOLD1, ARHGAP1, ARL6IP5, ASAH1, ATP2A2, ATP5F1A, ATP5F1B, ATP5F1C, ATP5F1D, ATP5ME, ATP5MF, ATP5MG, ATP5PB, ATP5PD, ATP5PF, ATP5PO, AUH, B2M, B3GLCT, BAG3, BCAP29, BCAT2, BCKDK, BDH1, BGN, BLVRB, C16orf96, C1QB, C1QBP, C3, C5, C6, C7, C8A, C8B, C8G, C9, CA1, CALU, CANX, CAPN1, CAPZB, CASQ2, CAT, CAV1, CAVIN1, CAVIN2, CAVIN4, CCDC7, CCDC80, CCT3, CDH1, CDH13, CDH2, CFB, CFH, CFL1, CFL2, CHCHD3, CHST1, CISD1, CKB, CKM, CKMT2, CLEC3B, CLTB, CLU, CMBL, CNDP2, COL12A1, COL14A1, COL15A1, COL1A1, COL1A2, COL4A1, COL4A2, COL6A1, COL6A2, COL6A3, COL6A6, COL8A1, COQ5, COQ6, COQ8A, COQ9, COX4I1, COX5A, COX5B, COX6B1, COX6C, COX7A1, COX7A2, CPB2, CPNE3, CPT1B, CRAT, CRIP2, CRYAB, CRYM, CRYZ, CS, CSRP1, CSRP3, CTNNA3, CTNNB1, CTSD, CTSF, CXCL12, CYB5B, CYB5R1, CYB5R3, CYC1, CYCS, CYFIP2, DAG1, DCD, DCXR, DDB1, DECR1, DES, DGLUCY, DIABLO, DLAT, DLD, DLST, DMAC1, DMD, DPYSL2, DSP, DUSP3, ECH1, ECHS1, ECI1, ECI2, EEF1A2, EEF1D, EEF2, EHD4, EMILIN1, ENO1, ERP29, ETFA, ETFB, ETFDH, EZR, F10, F2, F9, FABP3, FABP5, FAM162A, FBLN1, FBLN2, FBN1, FGA, FGB, FGG, FH, FHL1, FHL2, FIS1, FLG, FLNA, FLNC, FN1, FTH1, FTL, FUNDC2, GANAB, GAPDH, GDI1, GDI2, GNAS, GOT1, GOT2, GPD1L, GPI, GPX3, GRAMD4, GRHPR, GSN, GSTK1, GSTP1, GYS1, H4C1, HADH, HADHA, HADHB, HBA1, HBB, HBD, HECTD4, HIBADH, HIBCH, HK1, HNRNPA2B1, HNRNPK, HNRNPL, HPSE2, HPX, HRC, HRNR, HSD17B10, HSP90AA1, HSP90AB1, HSP90B1, HSPA5, HSPA8, HSPA9, HSPB1, HSPB2, HSPB6, HSPB7, HSPD1, HSPE1, HSPG2, HTRA3, IARS2, IDH1, IDH2, IDH3A, IDH3B, IDH3G, IGFALS, IKBIP, ILK, IMMT, ITIH1, ITIH2, ITIH3, ITIH4, JUP, KGD4, KIF20B, KNG1, KRT1, KRT10, KRT14, KRT2, KRT5, KRT9, LAMA2, LAMA4, LAMA5, LAMB1, LAMB2, LAMC1, LAP3, LBP, LDB3, LDHA, LDHB, LECT2, LGALS1, LGALS3BP, LMNA, LMO7, LRPPRC, LTBP1, LTBP2, LUM, LYZ, MAN1A1, MAOA, MAOB, MAP3K20, MAP4, MAPRE2, MB, MCCC1, MCCC2, MDH1, MDH2, MFAP5, MFGE8, MGP, MGST3, MIF, MLIP, MT-CO1, MT-CO2, MT-CO3, MT-CYB, MT-ND2, MT-ND4, MT-ND5, MTCH2, MYBPC3, MYH11, MYH13, MYH3, MYH6, MYH7, MYH9, MYL2, MYL3, MYL5, MYLK3, MYO1A, MYOM1, MYOM2, MYOM3, MYOZ2, NACA, NCAM1, NDUFA1, NDUFA10, NDUFA11, NDUFA12, NDUFA13, NDUFA2, NDUFA5, NDUFA6, NDUFA7, NDUFA8, NDUFA9, NDUFAB1, NDUFB1, NDUFB10, NDUFB11, NDUFB2, NDUFB3, NDUFB4, NDUFB5, NDUFB6, NDUFB8, NDUFB9, NDUFS1, NDUFS2, NDUFS3, NDUFS5, NDUFS6, NDUFS7, NDUFS8, NDUFV1, NDUFV2, NEBL, NES, NIBAN1, NID1, NID2, NIPSNAP2, NIPSNAP3A, NIPSNAP3B, NNT, NPEPPS, NPPA, NRAP, OBSCN, OGDH, OPA1, OR6N2, ORM1, OXCT1, P4HB, PALMD, PARK7, PCBP2, PCCA, PCMT1, PCOLCE, PCOLCE2, PCYOX1, PDCD5, PDHA1, PDHB, PDHX, PDIA3, PDLIM1, PDLIM3, PDLIM5, PEBP1, PFKM, PFN1, PGK1, PGLYRP2, PGM1, PGM5, PHB1, PHB2, PKM, PKP2, PLEC, PLG, PLN, PLTP, PON1, POSTN, PPIA, PPP1R12B, PRDX1, PRDX2, PRDX3, PRDX5, PRDX6, PRELP, PRG4, PRKAR1A, PSMA3, PSMA4, PSMA5, PSMB7, PTGDS, PYGB, PYGM, QDPR, QSOX1, RAB7A, RAN, RBP4, REEP5, RGL4, RHOA, RMDN1, RNASE4, RPL17, RPL21, RPL24, RPL4, RPL7, RPLP2, RPN1, RPS14, RPS18, RPS4X, RPSA, S100A1, S100A13, S100A4, S100A6, S100A8, S100A9, SAMM50, SBSN, SCO1, SDHA, SDHB, SELENBP1, SERPINA1, SERPINA3, SERPINA4, SERPINA5, SERPINB6, SERPINC1, SERPINE2, SERPINF1, SGCB, SGCD, SGCG, SLC25A11, SLC25A12, SLC25A3, SLC25A4, SLMAP, SMARCA1, SMC3, SMC6, SMPX, SMYD1, SNAPC4, SOD2, SORBS1, SORBS2, SPON1, SPTAN1, SPTBN1, SRL, SRPX, SSBP1, SUCLA2, SUCLG1, SUCLG2, SYNM, SYNPO, SYNPO2L, TAGLN, TAGLN2, TCAP, TF, TGFBI, TGM2, THBS4, TIMM13, TIMM8A, TIMP3, TINAGL1, TLN1, TMOD1, TNNC1, TNNI3, TNNT2, TNS1, TOP1, TPD52L2, TPD52L3, TPI1, TPM1, TPM2, TPM3, TPM4, TPP1, TST, TTN, TTR, TUBA4A, TUBA8, TUBB, TUBB6, TUFM, TXN, UBN2, UGP2, UNC45B, UQCR10, UQCRB, UQCRC1, UQCRC2, UQCRQ, VAPA, VASP, VCAN, VCL, VCP, VDAC1, VDAC2, VDAC3, VIM, VTN, WDR1, WDR87, WWC3, XIRP1, XIRP2, YWHAB, YWHAE, YWHAQ, YWHAZ

Column: mmc3.xlsx-ApoAI2-2-Gene_names
Genes (779): AASDHPPT, ABHD10, ABHD11, ABLIM1, ACAA1, ACAA2, ACAD8, ACADM, ACADS, ACADSB, ACADVL, ACAT1, ACO1, ACO2, ACOT13, ACOT9, ACSL1, ACSS1, ACTA1, ACTN1, ACTN2, ACTN4, ACTR1A, ACTR2, ACTR3, ACYP2, ADH5, ADHFE1, ADPRHL1, ADSS1, AFG3L2, AGK, AGL, AGT, AGTPBP1, AHNAK, AHSA1, AHSG, AIFM1, AK1, AK2, AK3, AK4, AKR1B1, ALAD, ALB, ALDH2, ALDH3A2, ALDH4A1, ALDH5A1, ALDH6A1, ALDH7A1, ALDH9A1, ALDOA, ALDOC, AMBP, ANG, ANKRD1, ANKRD2, ANXA1, ANXA11, ANXA5, ANXA6, ANXA7, AOC3, APCS, APMAP, APOA1, APOA4, APOBEC2, APOE, APOOL, APP, ARHGDIA, ARL6IP5, ARPC4, ASAH1, ATP1A2, ATP1B1, ATP2A2, ATP5F1A, ATP5F1B, ATP5F1C, ATP5F1D, ATP5ME, ATP5MF, ATP5MG, ATP5PB, ATP5PD, ATP5PF, ATP5PO, AUH, B2M, BAG3, BCAT2, BCKDHA, BCL2L13, BCS1L, BDH1, BGN, BLVRB, C16orf96, C1QBP, C3, C8A, C9, CA1, CALD1, CALML5, CALU, CANX, CAP2, CAPZA2, CASQ2, CAT, CAV1, CAV2, CAVIN1, CAVIN2, CAVIN4, CCDC141, CCDC7, CCDC83, CCT2, CCT3, CCT4, CCT5, CCT6A, CCT7, CCT8, CD36, CDC42, CDH13, CDH2, CEP152, CFB, CFH, CFL1, CFL2, CHCHD3, CISD1, CKB, CKM, CKMT2, CLEC3B, CLTC, CLU, CMA1, CMBL, CNDP2, COA3, COL12A1, COL15A1, COL18A1, COL1A1, COL1A2, COL3A1, COL4A1, COL4A2, COL6A1, COL6A2, COL6A3, COL6A6, COL8A1, COPS3, COQ3, COQ5, COQ6, COQ7, COQ8A, COQ9, COX17, COX4I1, COX5A, COX5B, COX6B1, COX6C, COX7A1, COX7A2, COX7C, COXFA4, CPA3, CPT1B, CPT2, CRAT, CRIP2, CRKL, CRYAB, CRYM, CRYZ, CS, CSRP3, CTNNA1, CTNNA2, CTNNA3, CTNNB1, CTSB, CTSD, CTSG, CTSZ, CUL9, CYB5A, CYB5B, CYB5R1, CYB5R3, CYC1, CYCS, DBI, DBT, DCD, DCN, DCXR, DDX1, DECR1, DES, DGLUCY, DIABLO, DLAT, DLD, DLST, DMD, DPYSL2, DSG2, DSP, DSTN, DTNA, DUSP3, DYNC1H1, ECH1, ECHS1, ECI1, ECI2, EEF1A2, EEF1D, EEF1G, EEF2, EGFLAM, EHD2, EHD4, EIF4A1, EIF4A2, ELN, ELOC, EMILIN1, ENO1, ENO2, ENO3, EPDR1, EPHX1, ESD, ETFA, ETFB, ETFDH, EZR, F9, FABP3, FABP5, FAM162A, FBLN1, FBLN2, FBN1, FERMT2, FGA, FGB, FGG, FH, FHL1, FHL2, FIS1, FKBP1A, FLNA, FLNC, FLOT2, FN1, FN3K, FTH1, FTL, FXN, FXYD1, GAPDH, GBE1, GCDH, GDI1, GDI2, GLO1, GLRX, GON4L, GOT1, GOT2, GPC1, GPI, GPT, GPX3, GRAMD4, GRHPR, GRID2IP, GSN, GSTK1, GSTM3, GSTO1, GSTP1, GUCY2D, GYG1, GYS1, H1-0, H1-2, H4C1, HADH, HADHA, HADHB, HAGH, HBA1, HBB, HBD, HDHD5, HEBP1, HHATL, HIBADH, HIBCH, HIGD1A, HIGD2A, HINT1, HINT2, HK1, HNRNPA2B1, HNRNPC, HNRNPD, HNRNPK, HNRNPL, HNRNPU, HPSE2, HRC, HRG, HRNR, HSD17B10, HSDL2, HSP90AA1, HSP90AB1, HSP90B1, HSPA4, HSPA5, HSPA8, HSPA9, HSPB1, HSPB2, HSPB6, HSPB7, HSPB8, HSPD1, HSPE1, HSPG2, HTRA1, IARS2, IDH1, IDH2, IDH3A, IDH3B, IDH3G, IKBIP, ILK, IMMT, IPO7, IQCE, ISOC1, ITGA7, ITGB1, ITIH2, ITIH3, ITIH4, IVD, JPH2, JUP, KGD4, KIF20B, KNG1, KPNB1, KRT1, KRT10, KRT2, KRT5, KRT9, L2HGDH, LAMA2, LAMA4, LAMA5, LAMB1, LAMB2, LAMC1, LASP1, LBP, LDB3, LDHA, LDHB, LETM1, LGALS1, LGALS3, LGALS3BP, LMNA, LMO7, LMOD2, LONP1, LRPPRC, LTBP2, LUM, MACROD1, MAOA, MAOB, MAP4, MB, MCCC1, MCCC2, MDH1, MDH2, ME2, MECR, MFAP4, MFGE8, MFN2, MGP, MGST3, MIF, MLIP, MLYCD, MPC2, MRPS9, MSN, MSRB2, MT-ATP6, MT-CO1, MT-CO2, MT-CO3, MT-ND1, MT-ND4, MT-ND5, MTCH2, MTX2, MXRA7, MYBPC3, MYH13, MYH3, MYH6, MYH7, MYH7B, MYH9, MYL2, MYL3, MYL4, MYL5, MYO1C, MYOM1, MYOM2, MYOM3, MYOZ2, NACA, NAXE, NCEH1, NDRG2, NDUFA1, NDUFA10, NDUFA11, NDUFA12, NDUFA13, NDUFA2, NDUFA3, NDUFA5, NDUFA6, NDUFA7, NDUFA8, NDUFA9, NDUFAB1, NDUFAF4, NDUFB1, NDUFB10, NDUFB11, NDUFB2, NDUFB3, NDUFB4, NDUFB5, NDUFB6, NDUFB7, NDUFB8, NDUFB9, NDUFS1, NDUFS2, NDUFS3, NDUFS4, NDUFS5, NDUFS6, NDUFS7, NDUFS8, NDUFV1, NDUFV2, NDUFV3, NEBL, NES, NEXN, NHLRC2, NIBAN1, NID1, NID2, NIPSNAP2, NIPSNAP3B, NLRC5, NLRX1, NNT, NRAP, NUDT19, NUTF2, OBSCN, OGDH, OGN, OLA1, OPA1, ORM1, ORM2, OTUB1, OXCT1, P4HB, PACSIN3, PAFAH1B2, PALM, PALMD, PARK7, PCBD2, PCBP1, PCBP2, PCCA, PCCB, PCMT1, PCOLCE2, PCYOX1, PDCD6IP, PDHA1, PDHB, PDHX, PDIA3, PDIA6, PDK2, PDLIM1, PDLIM3, PDLIM5, PEA15, PEBP1, PFKM, PFKP, PFN1, PGAM1, PGAM2, PGK1, PGLYRP2, PGM1, PGM5, PHB1, PHB2, PHPT1, PKM, PKP2, PLEC, PLG, PLIN4, PLN, PON1, PPIA, PPIB, PPP1R12B, PPP1R12C, PPP2R1A, PRDX1, PRDX2, PRDX3, PRDX5, PRDX6, PRELP, PRKACB, PRKACG, PRKAR1A, PSAP, PSMA1, PSMA4, PSMA5, PSMB3, PSMB4, PSMC5, PSMD7, PSME1, PSME2, PTGDS, PTGES2, PVALB, PYGB, PYGM, QDPR, RAB2A, RAB7A, RAD23B, RAN, RDH13, REXO2, RNH1, RPL12, RPL13, RPL14, RPL17, RPL21, RPL23A, RPL27, RPL28, RPL29, RPL3L, RPL4, RPL8, RPLP1, RPLP2, RPN2, RPS13, RPS14, RPS15A, RPS16, RPS18, RPS20, RPS25, RPS3, RPS3A, RPS4X, RPS6, RPS7, RPS8, RPSA, RRAS, RRAS2, RSU1, RTRAF, RYR2, S100A1, S100A6, S100A8, S100A9, SAMM50, SCFD1, SCLT1, SCO1, SDHA, SDHB, SELENBP1, SERPINA1, SERPINA3, SERPINB6, SERPINC1, SERPINE2, SERPINF1, SERPING1, SERPINH1, SFPQ, SFXN1, SGCA, SGCB, SGCG, SH3GLB1, SIAE, SIRT5, SLC25A11, SLC25A12, SLC25A3, SLC25A4, SLC25A5, SLC25A6, SLC2A4, SLC44A2, SLC4A1, SLC8A1, SLIRP, SLMAP, SMOC2, SMPX, SMYD1, SNTA1, SOD1, SOD2, SORBS1, SORBS2, SPON1, SPR, SPTAN1, SPTBN1, SRL, SRPX, SSBP1, STOM, STOML2, SUB1, SUCLA2, SUCLG1, SUCLG2, SYNM, SYNPO, SYNPO2, SYNPO2L, TAGLN, TAGLN2, TAX1BP3, TBCA, TCAP, TF, TGFBI, TGM2, THBS4, THSD4, TIMCC, TIMM13, TIMM8A, TIMP3, TINAGL1, TLN1, TLN2, TMED10, TMEM126A, TMEM143, TMEM14C, TMEM256, TMEM65, TMOD1, TMSB10, TMSB4X, TMX4, TNNC1, TNNI3, TNNT2, TNS1, TNXB, TOM1L2, TOP1, TPI1, TPM1, TPM2, TPM3, TPM4, TPP1, TPT1, TRAP1, TST, TTN, TTR, TUBA1B, TUBA4A, TUBA8, TUBB, TUBB4A, TUBB4B, TUFM, TWF2, TXN, TXNL1, TXNRD2, UBA1, UGP2, UNC45B, UQCR10, UQCR11, UQCRB, UQCRC1, UQCRC2, UQCRQ, VAT1, VCAN, VCL, VCP, VDAC1, VDAC2, VDAC3, VIM, VTN, VWA1, WARS1, WDR1, XIRP1, YWHAB, YWHAE, YWHAG, YWHAZ

Column: mmc3.xlsx-ApoAI2-3-Gene_names
Genes (393): A1BG, A4GALT, ABCA10, ABI3BP, ADAMTS5, AGT, AHNAK, AHSG, ALB, ALDOA, AMBP, ANTXR1, ANXA1, ANXA5, AOPEP, APCS, APMAP, APOA1, APOA2, APOA4, APOB, APOC1, APOC3, APOC4, APOD, APOE, APOL1, APOM, APRT, ARG1, ASPN, ATP5F1B, BANF1, BAZ2A, BCLAF1, BFSP1, BGN, C17orf58, C1QA, C1QB, C1QC, C3, C5, C6, C7, C8A, C8B, C8G, C9, CA1, CADM4, CALML5, CASP14, CAVIN1, CAVIN3, CBR1, CBR3, CCDC117, CCDC158, CCDC80, CCL18, CD44, CDH1, CDKL1, CDSN, CEP290, CFB, CFD, CFH, CFHR1, CFHR3, CFL1, CHRDL1, CHST14, CLBA1, CLEC3B, CLU, CNOT2, COL11A2, COL12A1, COL14A1, COL18A1, COL1A1, COL1A2, COL3A1, COL4A1, COL4A2, COL6A1, COL6A2, COL6A3, COL8A1, COL8A2, COMP, CP, CPB2, CRABP1, CRIP2, CRIPTO, CRLF1, CSTA, CSTB, CTSB, CTSG, CUL9, CXCL12, CXCL14, CYB5R3, DCN, DMKN, DNAH9, DNPEP, DPYSL2, DSC1, DSC3, DSG1, DSG3, DSP, DYNC1H1, ECHDC1, EDIL3, EEF1G, EEF2, EFEMP1, EHBP1, EHD2, ELN, EMILIN1, ENO1, ERH, F10, F13A1, F2, F9, FABP5, FBLN1, FBLN2, FBLN5, FBN1, FERMT3, FGA, FGB, FGF18, FGFBP1, FGG, FITM1, FLG2, FLNA, FN1, FNDC1, FSCN1, FTH1, FTL, GAL3ST4, GAPDH, GC, GCN1, GDF6, GDI2, GLCCI1, GLYAT, GPX3, GREM2, GSN, GSTP1, H1-10, H1-5, H4C1, HBA1, HBB, HBD, HIP1, HMCN1, HNRNPA2B1, HNRNPK, HNRNPLL, HP, HPX, HRG, HRNR, HSPA5, HSPA8, HSPB1, HSPG2, HTRA1, IFITM3, IGF1R, IGFALS, IGFBP5, IGFBP6, IGL, INTS12, IQGAP1, IQGAP3, ITIH1, ITIH2, ITIH3, ITIH4, JUP, KIAA2012, KLK10, KLK14, KLKB1, KNDC1, KNG1, KPLCE, KRT1, KRT10, KRT13, KRT14, KRT16, KRT17, KRT2, KRT5, KRT6B, KRT78, KRT9, LAMA3, LAMA5, LAMC2, LBP, LCN2, LDHA, LECT2, LFNG, LGALS1, LGALS7, LHX4, LMNA, LRP1, LRRC47, LSM4, LTBP1, LTBP2, LTBP3, LTBP4, LTF, LUM, LYZ, MAK, MAN1A1, MAP3K19, MARK1, METRNL, METTL25, MFAP2, MFAP4, MFAP5, MFGE8, MGAT1, MGP, MLKL, MMAA, MMP14, MTCL2, MYCBP, MYH11, MYH14, MYH9, MYL6, MYOF, NBAS, NDNF, NRXN2, NTN1, OGN, OLFML1, OLFML3, ORM1, ORM2, P2RY13, P4HB, PAX6, PCOLCE, PCOLCE2, PCSK5, PCSK9, PCYOX1, PDCD10, PDGFRL, PEBP1, PGK1, PGLYRP2, PIP5K1C, PKHD1, PKM, PLEC, PLG, PLTP, PLXDC2, PODN, PON1, POSTN, PPIA, PPIB, PPIC, PPM1E, PRDX1, PRDX2, PRELP, PRG4, PRSS23, PSMB1, PSME4, PTHLH, PTMA, QSER1, QSOX1, RAB11FIP3, RAB35, RAB7A, RHOBTB1, RNASE4, ROBO3, RPL27, RPL29, RPS10, RPS19, RPS20, RPS3, RPSA, RYR3, S100A10, S100A4, S100A6, S100A9, SAA4, SBSN, SCGB3A2, SDC1, SELENOP, SEMA3B, SEMA3C, SERPINA1, SERPINA3, SERPINA4, SERPINA5, SERPINB12, SERPINC1, SERPINE2, SERPINF1, SERPINF2, SERPING1, SERTAD2, SFRP1, SFRP2, SFRP4, SLIT2, SLPI, SMARCAD1, SMOC2, SNED1, SNRPD3, SPATA16, SPON1, SPTAN1, SRPX, SRPX2, ST7, STK17A, STXBP2, SULF1, TAGLN2, TF, TGFBI, TGM2, TIMP3, TNFSF13, TNNT1, TNXB, TOP3B, TPI1, TPM4, TSPAN14, TTLL6, TTR, TXN, UBE2I, UBTF, UNKL, USP22, VAT1, VCAN, VIM, VTN, VWA2, WNT11, WNT4, WNT5A, WNT5B, ZER1, ZNF556, ZSCAN20, ZYX

Column: mmc3.xlsx-AH_AL2-1-Gene_names
Genes (366): A2M, ACAA2, ACADM, ACADVL, ACAT1, ACO2, ACTB, ACTG1, ACTN1, ACTN2, ACTN4, ACTR2, ADD1, AK1, ALAD, ALB, ALDOA, ALDOC, AMBP, ANK1, ANXA1, ANXA2, ANXA5, ANXA6, APCS, APOA1, APOA4, APOE, APOH, ARF5, ARHGDIA, ARHGDIB, ARL6IP5, ARPC1B, ARPC3, ATP2A2, ATP2A3, ATP5F1A, ATP5F1B, ATP5F1C, ATP5F1D, ATP5ME, ATP5MF, ATP5PD, ATP5PO, B2M, BCAP31, BGN, BIN2, BLVRB, C3, C9, CA1, CA2, CALD1, CALML5, CALR, CANX, CAP1, CAPN1, CASQ2, CAT, CAVIN1, CAVIN2, CCT6B, CD9, CDC42, CDS2, CFL1, CHCHD3, CKM, CKMT2, CLEC16A, CLIC1, CLU, COL14A1, COL1A1, COL1A2, COL21A1, COL4A2, COL5A2, COL6A1, COL6A2, COL6A3, CORO1A, CORO1C, COTL1, COX4I1, COX5A, COX5B, CRIP2, CRYAB, CS, CSRP1, CSRP3, CTSG, CTTN, CYB5R3, CYCS, DBN1, DBNL, DCD, DDOST, DECR1, DES, DLD, DLST, DMTN, DSP, ECH1, ECI1, ECM1, ELN, EMILIN1, ENDOD1, ENO1, EPB41, EPB42, EPX, ERH, ETFA, ETFB, F11R, F13A1, F2, F5, FABP5, FAU, FBLN1, FBLN5, FBN1, FERMT3, FGA, FGB, FGG, FH, FHL1, FLNA, FLNC, FLOT1, FLOT2, FN1, FYB1, GAPDH, GINS2, GOT2, GP1BA, GP1BB, GP9, GPI, GSN, GSR, GSTO1, GSTP1, GTF3C6, H1-0, H1-3, H1-5, H4C1, HADHA, HADHB, HBA1, HBB, HBD, HBG1, HBG2, HK1, HMGA1, HNRNPA2B1, HNRNPA3, HNRNPK, HNRNPU, HP, HPSE, HRNR, HSP90B1, HSPA5, HSPA6, HSPA9, HSPB1, HSPD1, HSPG2, IDH2, ILK, IMMT, ITGA2B, ITGB1, ITGB3, ITIH4, JCHAIN, JPH4, KRT1, KRT10, KRT5, KRT9, LAMA5, LAMB2, LAMC1, LASP1, LCN2, LDB3, LDHA, LDHB, LHX6, LIMS1, LMNA, LOXHD1, LRRFIP2, LTBP1, LTF, MB, MDH1, MDH2, MMP9, MMRN1, MPO, MPP1, MSN, MT-CO2, MUSTN1, MXRA7, MYBPC3, MYH11, MYH6, MYH7, MYH9, MYL2, MYL3, MYL4, MYL5, MYL6, MYL9, MYOM2, MYOZ2, NAP1L1, NDUFA9, NDUFB4, NDUFB9, NDUFS1, NDUFV1, NDUFV2, NEXN, NID1, NIPSNAP2, OGN, OSCP1, P4HB, PACSIN2, PARK7, PCBP1, PCBP2, PDHB, PDIA3, PDIA4, PDIA6, PDLIM1, PDLIM5, PDLIM7, PECAM1, PFN1, PGD, PGK1, PHB2, PKM, PKP2, PLEC, PLG, PNP, POSTN, PPBP, PPIA, PPIB, PPIF, PRDX2, PRDX3, PRDX6, PRELP, PRKCSH, PSMA1, PSMD9, PTGS1, PUS7, RAB14, RAB27B, RAB5C, RAB7A, RAC2, RNASE3, RPL24, RPL27A, RPL31, RPLP2, RPS14, RPS25, RPS28, RSU1, S100A1, S100A6, S100A8, S100A9, S100P, SELENBP1, SERBP1, SERPINA1, SERPINC1, SERPINF2, SH3BGRL3, SIGLEC16, SLC20A2, SLC25A3, SLC25A4, SLC2A1, SLC4A1, SNAP23, SORBS1, SORBS2, SPTA1, SPTB, SRGN, STOM, STXBP2, SYVN1, TAGLN, TAGLN2, TBXAS1, TCP1, TGFB1, TGM2, THBS1, TLN1, TMEM109, TMOD1, TMOD3, TMSB4X, TNNC1, TNNI3, TNNT2, TPI1, TPM3, TPM4, TTN, TTR, TUBA4A, TUBB1, TUFM, TXN, UBA1, UNC13D, UQCRB, UQCRC1, UQCRC2, VASP, VCL, VCP, VDAC1, VDAC2, VIM, VTN, VWF, WDR1, YWHAE, YWHAG, YWHAH, YWHAQ, YWHAZ, ZYX

Column: mmc3.xlsx-AH_AL2-2-Gene_names
Genes (753): A2M, ABLIM1, ACAA2, ACADM, ACADS, ACADSB, ACADVL, ACAT1, ACO1, ACO2, ACOT13, ACOT9, ACSL1, ACSS1, ACTA1, ACTC1, ACTN1, ACTN2, ACTN4, ACTR3, ADH5, ADPRHL1, ADSS1, AFG3L2, AGL, AGRN, AHNAK, AIFM1, AK1, AK2, AK3, AK4, AKR1B1, ALAD, ALB, ALDH1A1, ALDH2, ALDH4A1, ALDH5A1, ALDH6A1, ALDH7A1, ALDH9A1, ALDOA, ALDOC, AMBP, AMOT, ANK2, ANKRD1, ANXA1, ANXA11, ANXA5, ANXA6, APCS, APOA1, APOA4, APOE, APOLD1, APOO, APOOL, APPL1, ARHGAP1, ARPC2, ASAH1, ASPN, ATIC, ATP1A1, ATP1A2, ATP1A3, ATP1B1, ATP2A2, ATP5F1A, ATP5F1B, ATP5F1C, ATP5F1D, ATP5ME, ATP5MF, ATP5MG, ATP5MK, ATP5PB, ATP5PD, ATP5PF, ATP5PO, ATR, AUH, BAG3, BCAP31, BCKDHA, BCL2L13, BDH1, BGN, BLVRB, BOP1, BPHL, BSG, C1QBP, C3, CA1, CA2, CALD1, CALML5, CALR, CANX, CAPN1, CAPNS1, CASQ2, CAT, CAV1, CAVIN1, CAVIN2, CAVIN3, CCDC80, CCT2, CCT4, CCT6A, CCT7, CCT8, CD36, CD59, CDH13, CDH2, CDS2, CFH, CFL1, CHCHD3, CILP, CISD1, CKAP4, CKB, CKM, CKMT2, CLIC1, CLTC, CLU, CMBL, COA6, COL12A1, COL14A1, COL15A1, COL18A1, COL1A1, COL1A2, COL21A1, COL3A1, COL4A2, COL6A1, COL6A2, COL6A3, COL8A1, COQ5, COQ6, COQ8A, COQ9, COX4I1, COX5A, COX5B, COX6B1, COX6C, COX7A1, COX7A2, COXFA4, CP, CPNE3, CPT1B, CRAT, CRIP2, CRLF3, CRYAB, CRYM, CRYZ, CS, CSRP3, CSTA, CSTB, CTNNA1, CTNNA3, CTNNB1, CTSB, CTSD, CTSZ, CYB5A, CYB5B, CYB5R1, CYB5R3, CYC1, CYCS, DAG1, DCD, DCN, DCXR, DDB1, DDOST, DECR1, DES, DGLUCY, DIABLO, DLAT, DLD, DLST, DMAC1, DMD, DNM1L, DPP9, DPT, DPYSL2, DPYSL3, DSC1, DSG1, DSG2, DSP, DSTN, DUSP3, DYNC1H1, DYSF, ECH1, ECHS1, ECI1, ECI2, EEF1A2, EEF1D, EEF1G, EEF2, EFEMP1, EHD2, EHD3, EHD4, EIF4A1, EIF4H, ELANE, ELN, EMILIN1, EMILIN3, ENO1, ENO3, EPHX1, ESD, ETFA, ETFB, ETFDH, EZR, F13A1, FABP3, FABP5, FAM162A, FAM81A, FARSB, FAU, FBLN2, FBLN5, FBN1, FERMT2, FERMT3, FGA, FGB, FGG, FH, FHIT, FHL1, FHL2, FIS1, FLG2, FLNA, FLNC, FLOT1, FN1, FRZB, FSCN1, FTH1, FTL, FUNDC2, G3BP1, GANAB, GAPDH, GBE1, GCK, GCN1, GGT5, GJA1, GLO1, GLRX, GNAI2, GNAS, GNB1, GOT1, GOT2, GP1BB, GPD1L, GPI, GPT, GPX3, GRHPR, GSDMA, GSN, GSR, GSTK1, GSTM3, GSTO1, GSTP1, GSTT1, GYS1, H3-7, H4C1, H6PD, HADH, HADHA, HADHB, HBA1, HBB, HBD, HHATL, HIBADH, HINT1, HK1, HLA-G, HMGB2, HNRNPA2B1, HNRNPA3, HNRNPD, HNRNPDL, HNRNPK, HNRNPM, HNRNPU, HPSE2, HPX, HRC, HSD17B10, HSDL2, HSP90AA1, HSP90AB1, HSP90B1, HSPA2, HSPA5, HSPA8, HSPA9, HSPB1, HSPB2, HSPB6, HSPB7, HSPB8, HSPD1, HSPG2, IARS2, IDH2, IDH3A, IDH3B, IDH3G, IKBIP, ILF3, IMMT, ITGA7, ITGB3, ITIH1, IVD, JUP, KGD4, KIF20B, KIF5B, KPLCE, KPRP, KRAS, KRT1, KRT10, KRT14, KRT16, KRT17, KRT2, KRT5, KRT6B, KRT6C, KRT9, LAMA2, LAMA4, LAMA5, LAMB1, LAMB2, LAMC1, LAMP1, LANCL1, LBP, LCLAT1, LDB3, LDHA, LDHB, LETM1, LGALS1, LGALS3, LGALS3BP, LMNA, LMNB2, LRPPRC, LTBP1, LTBP2, LTBP4, LUM, MACROD1, MAOA, MAOB, MAP4, MB, MCCC1, MCCC2, MCEE, MDH1, MDH2, ME2, MECP2, MFAP2, MFAP5, MGST2, MGST3, MIF, MLIP, MPC2, MRPL12, MRPL28, MSN, MSRB2, MT-CO1, MT-CO2, MT-CO3, MT-ND1, MT-ND5, MTCH2, MTHFD1, MTX2, MXRA7, MYBPC3, MYH1, MYH10, MYH13, MYH2, MYH3, MYH4, MYH6, MYH7, MYH9, MYL2, MYL3, MYL4, MYL5, MYL6, MYO1A, MYO1C, MYOM1, MYOM2, MYOM3, MYOZ2, NACA, NAGK, NAP1L4, NCAM1, NCCRP1, NCEH1, NDUFA1, NDUFA10, NDUFA11, NDUFA12, NDUFA13, NDUFA2, NDUFA6, NDUFA8, NDUFA9, NDUFAB1, NDUFB1, NDUFB10, NDUFB11, NDUFB3, NDUFB4, NDUFB7, NDUFB8, NDUFB9, NDUFC2, NDUFS1, NDUFS2, NDUFS3, NDUFS4, NDUFS5, NDUFS6, NDUFS7, NDUFV1, NDUFV2, NEBL, NES, NIBAN1, NID1, NID2, NIPSNAP2, NNT, NPEPPS, NPM1, NRAP, NUCLEOLIN, OBSCN, OGDH, OGN, OPA1, OR6N2, ORM1, OXCT1, P4HB, PACSIN3, PALM2AKAP2, PARK7, PARP9, PCMT1, PDCD6, PDCD6IP, PDHA1, PDHB, PDHX, PDIA3, PDIA4, PDLIM1, PDLIM3, PDLIM5, PEBP1, PFKM, PFKP, PFN1, PGAM1, PGK1, PGM1, PGM5, PHB1, PHB2, PICALM, PKM, PKP2, PLEC, PLEK, PLG, PLK4, PMPCA, POPDC2, POSTN, PPIA, PPIB, PPP1R12B, PPP2R1A, PRDX1, PRDX2, PRDX3, PRDX5, PRDX6, PRELP, PRKAR1A, PRPS1, PRPSAP2, PRTFDC1, PSAP, PSMA1, PSMA3, PSMA4, PSMA5, PSMA6, PSMB1, PSMD6, PSME1, PTGES2, PYGB, PYGM, RAB21, RAB7A, RACK1, RAN, REEP5, RNH1, RPL11, RPL13, RPL18A, RPL19, RPL21, RPL24, RPL27, RPL4, RPL6, RPL7, RPL7A, RPL8, RPL9, RPN2, RPS12, RPS14, RPS16, RPS18, RPS19, RPS2, RPS20, RPS25, RPS29, RPS3, RPS3A, RPS6, RPS7, RPS8, RPS9, RPSA, RRAS, RSU1, RTN4, RTRAF, RYR2, S100A1, S100A10, S100A13, S100A4, S100A6, S100A8, S100A9, SAMM50, SAPCD2, SBSN, SCLT1, SDHA, SDHB, SDHD, SEC22B, SEC31A, SERPINA1, SERPINC1, SERPINF1, SERPINH1, SFPQ, SGCA, SGCB, SGCD, SGCG, SH3KBP1, SIAE, SLC25A11, SLC25A12, SLC25A20, SLC25A3, SLC25A4, SLC25A5, SLC25A6, SLC27A6, SLIRP, SLMAP, SMOC2, SMYD1, SNTA1, SNX6, SOD2, SOD3, SORBS1, SORBS2, SPRYD4, SPTAN1, SPTB, SPTBN1, SRL, SRPX, SSBP1, STBD1, STOM, SUB1, SUCLA2, SUCLG1, SUCLG2, SYNM, SYNPO, SYNPO2, SYNPO2L, SYVN1, TAGLN2, TAX1BP3, TCAP, TCP1, TF, TFAM, TGFBI, TGM2, THBS1, THBS4, THSD4, THY1, TIMP3, TINAGL1, TJP1, TJP2, TKT, TLN1, TLN2, TMED10, TMEM109, TMEM143, TMEM65, TMSB10, TMSB4X, TNNC1, TNNI1, TNNI3, TNNT2, TNS1, TNXB, TOGARAM2, TOP1, TPD52L2, TPI1, TPM1, TPM2, TPM3, TPM4, TPP1, TPT1, TRAP1, TRIM4, TST, TTN, TUBA4A, TUBB, TUBB3, TUBB4A, TUBB4B, TUBB6, TUBB8, TUFM, TXN, TXNDC5, TXNRD2, UBA1, UBE2I, UGP2, UNC45B, UQCR10, UQCRB, UQCRC1, UQCRC2, UQCRFS1, UQCRH, UQCRQ, UTRN, VAPA, VAPB, VCAN, VCL, VCP, VDAC1, VDAC2, VDAC3, VIM, VPS35, VTN, WDR1, WNT9B, XIRP1, XIRP2, XRCC6, YWHAE, YWHAQ, YWHAZ, ZNF606, ZYX
